Paper: PMC8926261
Gene lists read by software from the paper's tables and supplementary files (Rummagene). Names were converted to human gene symbols, whatever the organism studied; row order is not kept.

Column: pone.0261924.s001.xlsx-Tritable_acids-Unnamed_4
Caption: (XLSX)  Click here for additional data file
Genes (11): CA1 CA2 CA3 CA4 CA5A CA6 CA7 CA8 CA9 CLSTN2 MYOZ3
